Source: Rummagene, which extracts columns of genes from supplementary tables. Genes are given as human symbols even where the study used another organism, and not in the table's order.

Genes (15): APEX1 CCT8 CKAP4 CSDE1 GAPDH HERC5 IGF2BP1 IGF2BP2 IGF2BP3 METTL14 PARP1 PEG10 RAC1 USP10 ZC3HAV1
Column: CTM2-12-e1107-s003.docx-0-Name
Caption: the antibodies of IGF2BP1, IGF2BP2, IGF2BP3 or CSDE1 as well as IgG Isotype‐control (Table **S1**)  Supporting Information  Click here for additional data file

Genes (15): APEX1 CCT8 CKAP4 CSDE1 H1-4 PARP1 PEG10 RBM14 RTCB SLIRP SPATS2L TUBB4B UBTF ZC3HAV1 ZFR
Column: CTM2-12-e1107-s003.docx-5-Gene_names
Caption: the antibodies of IGF2BP1, IGF2BP2, IGF2BP3 or CSDE1 as well as IgG Isotype‐control (Table **S1**)  Supporting Information  Click here for additional data file

Paper: PMC9647857
